Source: Rummagene, which extracts columns of genes from supplementary tables. Genes are given as human symbols even where the study used another organism, and not in the table's order.

Genes (12): RAC1, VEGFA, FGFR4, SGK1, ITGA6, ITGB1, CCND1, AKT3, NR4A1, JAK3, LAMA5, CDKN1A
Column: 12864_2022_Article_8848.nxml--Gene
Caption: sequencing data for CCs and GCs using Primer Premier 6.0. RT-qPCR was performed on **1**  RT-qPCR primers of mRNA for cumulus cells and Granulosa cellsRAC1CDKN1AVEGFAITGB1SGK1FGFR4JAK3NR4A1ITGA6LAMA5AKT3CCND1β-actin

Paper: PMC9441039
